Paper: PMC8551217
Gene lists read by software from the paper's tables and supplementary files (Rummagene). Names were converted to human gene symbols, whatever the organism studied; row order is not kept.

Column: main.nxml--Gene
Caption: Other homozygous coding variants shared between both patients were considered unlikely to be pathogenic (**Table 3**)  Exonic Homozygous Variants Shared Between PatientsAGR2MAGEB3CXorf67HS6ST2CD99L2MAGEA4SLC6A8
Genes (7): SLC6A8 HS6ST2 CD99L2 MAGEA4 MAGEB3 EZHIP AGR2
